Paper: PMC13637058 (part 2 of 2)
Gene lists read by software from the paper's tables and supplementary files (Rummagene). Names were converted to human gene symbols, whatever the organism studied; row order is not kept.

Column: IJC-159-2736-s001.xlsx-Table_S11-Table_S11_Correlation_between_gene-expression_and_promoter_DNA_methylation
Genes (1081): IL33R, ARHGAP20, TAL1, NAPSA, TMEM82, H4C11, CRACD, ZNF165, DIO1, TLR9, MCOLN3, NOS3, TJP3, MAP1B, TEAD2, FERMT3, CALCR, PTPN22, KCNJ3, DBN1, LGSN, CRB3, CLDN10, AADAT, MCF2L, NOS1, SPARC, ZIK1, SERPINH1, BRCA1, ATP6V0B, INAVA, HEPACAM2, SMTN, DUSP10, PDE2A, TMEM154, KIF3C, TIE1, GPR157, SUSD2, ADIRF, ZBTB7C, RNF186, SETD3, FCGR2A, ARHGAP24, AGMAT, CPT1A, FCHO1, ENO1, TMEM139, DAPP1, CPVL, ESRRB, GJB2, BACH2, NOSTRIN, SLC34A1, VRK1, FGFR1, ETNK2, SPTB, FER1L5, NEBL, RNF175, HDAC9, HMGCS2, NHEJ1, MAP2K3, ZHX3, MFAP2, OVOL1, SP140, PAQR7, CDO1, ACSS1, ARHGEF10L, ZNF521, NFATC4, C1R, TCF3, SUSD5, NECTIN4, TMCO4, FOXP2, KDF1, DSCAML1, FBXO17, SLC28A1, FHIP1A, RBM47, CKB, AKNA, C6orf132, PURG, ISLR, STX3, SLC16A1, RNF144A, LOXL2, ARHGAP22, EFNA1, PER3, FGFR4, IDH2, RUNX3, FSTL1, RBP1, GPER1, COL1A2, SLCO5A1, ABCA3, C1QTNF3, HPCAL1, FRMD6, PAH, AMT, ARK2C, FGF1, COX7A1, KCNJ15, ERLN, PFKFB2, CDH24, ADCY7, ERBB2, ALDH8A1, SMIM24, GASK1B, FBXO32, HAS2, HGD, GPT, RP1, LIMK1, ARMC7, MYO1C, FAM149A, RNASE6, ALDH3B1, LAD1, NCKAP1L, PPARA, NEURL3, MMP2, KIF18A, GLIPR1, EFNA4, AKR1E2, NLRX1, PRR13, NGFR, LOX, TMEM52B, ALPK3, DEFB1, PTGDR, DOK2, ACSS2, IL36R, ANKRD50, OCLN, CEP170, GRB7, CES3, EXOC3L2, FMO2, FSTL4, PTER, ACY1, CNDP2, KLC3, MAL, HRG, RCAN1, DRC4, SPEG, WWP2, CERKL, HYAL1, PANK1, CD48, PYGO1, PON3, SESN2, TMEM213, PLEKHG3, AKAP3, KCNJ16, CRACR2A, EVL, PTPN7, PRR15L, MEIS1, GIPC2, SLC35G2, PRKAG2, EHHADH, CYB561, FZD7, RAB17, SH3TC1, BIN2, CD86, SALL2, CENPW, PROM2, GNG2, GDF15, MICAL2, LEF1, SCN9A, C1S, SACK1H, PFKFB3, QDPR, GBP5, TUBA4A, OPRL1, AFF3, NLRC4, ACTA2, RGS22, CCNI2, IL34, FADS2, ZNF423, SLC5A1, DHCR24, ABCA8, SCNN1G, GPR160, CFAP20DC, FBN1, ACOT11, TDRD9, COL6A3, COX5A, HNMT, MIA2, CLIC5, P2RX7, CD276, KCNIP4, SYNE2, AFAP1, MFAP4, PPP2R3A, PLCH2, CLDN19, LGR6, SLC22A12, IKBKE, BOC, PRSS16, ADAMTS16, UGT1A6, ENTPD5, EPB41L1, ARHGAP30, ELFN1, NRXN1, CTSW, TRPV6, BASP1, TM4SF18, HSPA2, RNF133, SLC49A3, SHANK2, PKNOX2, TRIP13, FXYD2, TREH, SLCO4C1, PGF, SARDH, SLC12A1, PLIN4, ALDH2, PKP4, CILP, VIM, PRUNE2, ATP6V0A4, LYNX1, RUNDC3B, RGS19, ERRFI1, SPARCL1, LCA5L, KDM2B, CACNB3, BTNL9, CAMK2D, PRSS8, DLGAP1, CRHBP, SLC47A2, SPN, BCL6B, TOM1L1, ARFGEF3, MXRA8, CBLC, ACSL1, CNKSR1, CAVIN3, RILP, CXCL14, MPST, CCDC198, ANKRD2, CCND2, STMN1, HOXA10, ADAM19, CLDN8, LRRC20, PITPNM1, CD36, SOX13, CRYAB, PARD6B, GLI3, TDRD1, GPR39, GRAP2, GALNT11, GPD1, TICAM1, ATP6V1C2, PTK7, JAML, LPAR5, PACRG, TNFRSF10A, LZTS3, USH1C, PLXNB1, H2BC11, COL5A1, NR3C2, ZNF385B, TLR6, FGD3, SOD3, LMNB2, PDZK1, AOC1, KCNQ1, XKR5, RRM2, EDNRA, B3GNT2, FGD5, SLC22A13, HOGA1, PTH1R, HPN, SOX18, AQP2, CDCA5, SLC22A6, PCDH18, VAV3, MEST, NOD2, CX3CL1, RBBP8, CDH23, CDCA4, TBXA2R, NDUFS8, PPP1R16B, NFKBIB, GAS7, SLC51B, DMTN, JPH4, ASS1, SERPINF1, CDK6, SPRY1, PLS1, CLEC4A, ARHGEF15, AFM, C1QTNF7, ITGAM, DLGAP2, GRAMD1C, SACK1B, CPEB4, RASGRP1, ADGRG1, NAPRT, SNX20, GLT8D2, CDON, TINAGL1, PAX8, HNF1A, SLC22A7, FABP1, ASAP1, FANCI, DMRT2, ETV1, CDH11, SLC16A9, NID2, ZNF878, LINGO1, SNAP25, SCIMP, DHRS11, GJA1, ECSCR, ANK2, ARHGEF2, FBP1, CYP8B1, ENTPD2, EGFLAM, MCRIP2, RAB25, G6PC1, PXDN, AMOTL1, PAQR5, TMEM174, RAC2, RAB31, LMO7, PTH2R, AMY2B, LHFPL2, OSR1, RCAN2, MOGAT1, AGXT2, IVNS1ABP, FAIM2, AIF1L, MET, PPFIA2, PBLD, IFI16, VAMP8, HELLS, RNF43, NHERF4, SLC25A34, RNF152, KDM5B, ABHD14B, ADH6, PAK6, GPR85, TINAG, CD244, ESRRA, CMKLR1, WIPF1, LARGE2, TOP6BL, BDKRB1, LDLRAD3, CYFIP2, SCN2A, C1orf115, GDA, ME3, DCPS, NINL, EZR, VCAN, PALM, TBC1D24, GRPEL1, CDH16, TNFAIP6, MIOX, FKBP11, SERPINA1, IMPA2, DOK4, TOB1, PALS1, RALGPS1, ABAT, LRRC17, TNK1, KLRG1, IYD, AXIN2, TDRD5, BICD1, RGS10, RHCG, PAK4, CYRIA, SLC22A11, EPHX3, SNRPF, LAT2, CD28, COLQ, PHLDA3, FAP, CMTM1, ITPRIPL1, PKP3, SH2D3A, NXN, APOBEC3C, JAZF1, SLC25A4, GPLD1, SLC23A1, CCDC158, NQO1, TMEM100, LSP1, ANXA9, MAPT, LRRC4C, NPC1L1, CEMIP, PXMP4, ACAN, GLIPR2, NME1, MEI4, FBXL16, MYO6, SIRPB2, MNDA, H2AC25, SULF1, APCDD1L, TTC38, CRISPLD1, SLC37A4, PYGM, CLEC2B, KGD4, TEX264, GRIN2A, RAB3IP, HOXB6, SLC3A1, LCP1, SLC22A8, AMN, TRPM3, OPTN, NIPAL1, PGAP1, PKIA, VWF, BCAS1, N4BP2, LPL, GRM7, MYO9A, SERPINA5, KNG1, CCNE1, PRICKLE1, ADHFE1, BKGD, GFRA1, PCBP4, DCN, SDK2, SEMA4G, ST14, MAP3K12, MT1E, GLIS3, UNC5CL, CDH1, KCNT2, AOAH, ASPA, GPRC5B, TRPV4, NRP2, MOGAT3, DUSP15, HNF4A, FYN, NTM, IL10, CSNK2A3, DCHS1, NUDT16, ABCB4, KAZN, KAZALD1, CD7, GRHL2, MDFI, ELMO3, EXO1, ACKR2, PPARGC1A, SLC48A1, FLRT2, FCAMR, KCNE1, KL, NGEF, FMO1, LOXL3, RANBP3L, QSER1, SLC5A3, GMPR, GRIP2, BLNK, MEX3B, LLGL2, CLNK, PLCB4, CD1D, SSPN, IRF6, OGDH, SLC5A10, ARHGAP8, MARVELD1, AVPI1, GP2, PLD4, ALDH1B1, LPIN3, JUP, FCN3, CCR2, TCIM, SGK2, APBA2, KIF17, CASKIN2, CLCNKB, SCML4, KCP, CNGA1, GALK1, GALNT14, MPPED2, RGS4, GAL3ST1, CDKL2, COBL, PRKAB1, DCHS2, ITGBL1, LIMS1, MXD3, MAL2, TTC39C, GNG7, RHBG, ZAP70, IL17RE, TGFBI, MAB21L4, PNMA2, BHMT2, MTSS1, EPS8L2, ALDH4A1, FCRL6, MS4A7, SMAGP, TTC22, GPR162, POSTN, BHMT, VTCN1, GJC1, ACADL, KBTBD12, TBXAS1, LCP2, STAMBPL1, SEMA3B, CPXM2, GALE, ARHGEF16, HPS1, LSAMP, TXLNB, SACK1F, HECW1, TMEM72, LRP8, CYSTM1, GPR161, TESPA1, ANXA11, GLYATL1, HNF1B, NCOA7, SLC16A4, CYP4F3, NHLRC4, TTK, SPINK5, ACMSD, PHLDA1, KIF11, FOXI1, DMGDH, MPEG1, SBK1, TKFC, USP53, KCTD17, STK32B, FKBP7, LUM, MYO9B, ROBO4, ST6GALNAC5, SELPLG, ASB2, LY75, KMO, PTPN3, SPI1, ZNF474, ENC1, CDC25C, ERP27, ADRA2B, KRT8, JADE1, SEMA4A, CLEC2D, COL5A2, CDK2AP1, LGR4, TMPRSS2, ARSA, ETFB, SLC16A11, IL17RD, PDE5A, UGT8, ECRG4, SPESP1, SIM1, SOWAHA, SYBU, NR0B2, ACSF2, CENPL, C1QB, C10orf62, ELOVL7, CHN1, PLAAT3, EMP3, UNC13C, ZNF684, USP49, KANK1, JAKMIP2, EFCAB6, PER1, ALAD, CD4, FMOD, SLC23A3, THPO, PDXK, KCNJ1, LNX1, NMRAL1, TMBIM1, TNS4, ENPP6, RUNX1, SLC39A5, VWA5B1, HCST, C1orf21, TMEM25, SLC45A1, APOM, DPYS, TRAF3IP3, SGMS2, MCUB, LGALS1, VEPH1, TNFRSF11B, SLC4A4, ESRP2, CMBL, BMF, CNTNAP2, DDC, TNFSF13B, CNNM2, MYL9, S100A14, TMEM38B, LDLRAD4, ZDHHC11, APBB1IP, FYB1, CLUH, ANKS4B, RGL3, PDGFA, TMEM51, CHST10, NQO2, SLC44A3, GALM, RASSF6, PLEKHG7, PROC, AMBP, ASNS, DOK3, LRP1B, VANGL2, SACS, AGT, FLRT1, SATB2, TNFSF13, INHBA, PLEK2, RBP4, RPS6KA1, TNS1, FRK, C3AR1, SVOPL, SLC5A9, PKHD1, ACOT4, SGCD, SLC9A9, TEK, OSBPL3, IL2RB, PTTG1, BAIAP2L1, KITLG, EPHA3, TOB2, SIGIRR, CLEC12A, LMNB1, CLMN, POLE2, SMTNL2, LRATD2, PKLR, RASL12, CMTM3, FER1L6, FUT6, CD163, C16orf54, KCNJ10, LRFN5, NYNRIN, ANLN, HELT, EHF, CSF1R, RPH3AL, INPP5J, IGSF10, NCAPG2, KCNJ13, LMX1B, ABCA1, QNG1, BSND, A4GALT, CGN, PCOLCE, CCDC3, PEPD, HNF4G, C1QTNF4, SLC22A23, CABYR, EVI2A, SKA1, MGLL, COLEC11, HOXD1, MDK, NEU1, DEPDC7, ARHGEF28, EGF, SV2A, TGFB3, SLC6A17, CYP2B6, ZNF44, ABCB1, SLC1A4, WDR72, CDS1, PLEKHO1, RGMA, STAC3, C1orf210, TMEM171, HAO2, STAP2, SCIN, CHRM3, KLKB1, MSRA, DTNA, ECT2, MT1X, NDRG1, GPRC5C, GLYCTK, FN3K, PTPRQ, FZD2, SDHB, PPP2R2B, CD33, BNIPL, PLCG2, SLC15A2, DNASE1, SLC60A1, FRMD1, DYNC1I1, PLA2G12B, SLC34A3, MARCHF3, PTGR1, USHBP1, EFS, PATJ, CDC50B, GRB14, KRT7, NDRG2, TBC1D10C, MTARC1, TCN2, SLC39A4, RALYL, GCNT2, HRH1, HIBADH, S100A10, CD47, TBL1XR1, SPATA13, MSR1, GGT6, KRT19, RNF212, PTP4A1, ZNF154, ZNF280B, NPR3, ST6GAL2, STON2, NEK5, FOLR1, SLC2A2, NBL1, SLC13A3, PMP22, NKAPL, TMEM176B, BCAR1, ETV5, NRXN3, GRAMD2A, ATP1A1, ARHGEF4, TMPRSS13, OPA3, SLC16A5, SLC7A9, GALNT2, RUBCNL, DENND2D, ERVMER34-1, GPX3, SLC5A2, FASLG, GJA4, MIDN, PRIM2, CHDH, TBX6, COL3A1, CES4A, F11, KATNAL1, NEDD4L, SCNN1A, PYCARD, GLTPD2, TMEM101, SLC22A2, AKAP1, EPAS1, AGTR1, CD96, EPHX2, ITGA4, BSPRY, SLC43A3, NEIL1, NLRP6, WNT5B, TAF1A, TCF4, DACT3, RASGEF1A, LAMA4, ANKRD24, SLC6A19, SELENOM, CHRD, FNDC4, ARHGAP25, CDCA7, C1orf116, PSD3, PRKCZ, ACP3, PLCXD2, TSPAN1, GABRA2, SELP, ALPL, LRRN1, TMEM108, CKMT2, GNB4, TET1, PLXNC1, TMEM120A, CDKL1, CDIP1, PRSS22, GAPT, NFIX, NR2F2, MS4A6A, BAIAP3, ASIC1, SHMT2, TFAP2B, PDP2, SLC9B2, SIGLEC9, KLHDC7A, TNFRSF19, CGNL1, KIFC3, ODAD2, AGPAT3

Column: IJC-159-2736-s001.xlsx-Table_S13-Table_S13_COSMIC_negatively_correlated_DEGs
Genes (47): CDH1, CDH11, RUNX1, N4BP2, MET, TCF3, LCP1, CBLC, TMPRSS2, FGFR4, ZNF521, TET1, ALDH2, NDRG1, SDHB, ETV5, CSF1R, LEF1, LRP1B, ETV1, ARHGEF10L, IDH2, COL3A1, CCNE1, JAZF1, AXIN2, ATP1A1, CNTNAP2, EPHA3, BRCA1, EZR, AFF3, GRIN2A, FGFR1, HNF1A, EPAS1, CDK6, NR2F2, RNF43, CD28, PER1, TAL1, ERBB2, GAS7, PAX8, TBL1XR1, CCND2
